Paper: PMC7244579 (part 6 of 8)
Source: Rummagene, which extracts columns of genes from supplementary tables. Genes are given as human symbols even where the study used another organism, and not in the table's order.

Column: 41467_2020_16327_MOESM7_ESM.xlsx-Sheet1-Unnamed_1
Caption: Supplementary Data 4
Genes (594): ACKR4, ACTRT3, ADAMTS5, ADAR, ADPRS, AHDC1, AJM1, AKNA, AMER3, AMOTL2, ANGPTL1, ANGPTL6, ANKFY1, ANKRD34C, APOBEC3D, APOBEC3F, APOBEC3G, APOL1, APOL2, APOL3, APOL4, APOL6, ARAP2, ARHGAP20, ARHGAP27, ARHGEF35, ARHGEF5, ARID3A, ARID5A, ARL14, ARL4C, ARL5B, ARMCX1, ARMCX4, ARMCX5, ARRDC4, ASAH2B, ASCL1, ASPHD2, ATF3, B3GALNT1, B3GALT2, B3GNT2, BACH1, BATF2, BATF3, BAZ1A, BCL2L13, BCL2L14, BCO1, BHLHE41, BLZF1, BRCA2, BST2, BTC, BUB1, C11orf52, C17orf67, C2CD4A, C2CD4B, C8orf76, CA13, CALHM6, CAMK1G, CASP1, CASP10, CASP4, CASP7, CASP8, CAVIN2, CBR3, CBX8, CCDC110, CCDC71L, CCL3, CCL4L2, CCL7, CCL8, CCND3, CCR1, CD274, CD320, CD48, CD68, CD69, CDC7, CDK17, CDK5R1, CDKN2D, CEACAM1, CEBPA, CEBPB, CEBPD, CEP19, CFAP126, CGAS, CH25H, CHMP5, CHRNB1, CISH, CLEC7A, CLIP3, CMPK2, CNP, CNRIP1, CNTN2, CPEB2, CREM, CSF1, CSRNP1, CTAGE8, CTAGE9, CX3CL1, CXCL10, CXCL11, CXCL9, CXorf38, CYP2J2, DAPP1, DCLRE1C, DCP1A, DDO, DDX60, DDX60L, DFFB, DHX58, DIXDC1, DLL1, DMRTA1, DNAAF2, DNAJA1, DNAJB5, DNAJC12, DTD2, DTX3L, DUSP5, DUSP7, EGR3, EHD4, EID3, EIF2AK2, ELF1, ELOVL3, EMG1, ENDOD1, EPOR, EPSTI1, ERI1, ERMN, ETS2, ETV6, ETV7, EVA1A, EXOC3L1, FAM110A, FAM110C, FAM111A, FAM124A, FAM217B, FAM76B, FAM89A, FAS, FBXO6, FFAR2, FFAR4, FGD4, FGF9, FILIP1L, FRAT1, FUT1, FYTTD1, FZD5, GADD45B, GBP1, GBP3, GBP4, GBP5, GCNT2, GCNT4, GIMAP2, GIMAP4, GJA4, GLRX, GMPR, GNB4, GPATCH11, GPR180, GPR37, GRAMD4, GRHL3, GSTT2B, GTF2B, GTPBP1, GTPBP2, GZMB, H2AC18, H2AC19, HAMP, HAND2, HAPLN3, HCN4, HDX, HEG1, HELB, HELZ2, HERC5, HERC6, HESX1, HFE, HIRA, HIVEP2, HLA-E, HRK, HSCB, HSH2D, IDO1, IER3, IFI16, IFI27, IFI30, IFI35, IFI44, IFI44L, IFI6, IFIH1, IFIT1, IFIT2, IFIT3, IFIT5, IFITM1, IFITM2, IFITM3, IFNLR1, IGFLR1, IKZF4, IL15, IL15RA, IL18BP, IL1RN, IL7, INKA2, INSM1, IRF1, IRF2, IRF7, IRF9, IRS1, ISG15, ISG20, ISX, JAK2, JMY, JUNB, KBTBD2, KBTBD6, KCNA1, KCNE3, KCNS1, KDM5B, KDSR, KIAA0040, KLF6, KLHDC7B, KLHL15, LAMP3, LAP3, LDLR, LFNG, LHX4, LILRA5, LMNB1, LMO2, LNPEP, LPAR6, LRATD2, LRRTM3, LY6E, LYPD5, MAD2L1BP, MAFK, MAK, MAP2K6, MAP7D3, MASTL, MCL1, MEX3B, MICB, MIDEAS, MIER1, MKX, MLKL, MMAA, MMP13, MN1, MNDA, MNT, MNX1, MOB3C, MOV10, MRPL17, MSRB1, MT2A, MX1, MX2, MXD1, MYCL, MYD88, N4BP1, NABP1, NAMPT, NANS, NAT8, NBN, NCOA7, NEURL3, NFATC3, NKX3-1, NKX6-3, NLRC5, NMI, NNMT, NOCT, NOD1, NOD2, NR4A3, NT5C3A, NUB1, NUDCD1, OAS1, OAS2, OAS3, OASL, OGFR, OLIG3, OR2A7, ORAI3, OTUD4, OXGR1, OXTR, P2RY1, PABIR3, PARP10, PARP12, PARP14, PARP9, PCDH17, PCGF5, PCK1, PDCD1LG2, PDGFRL, PDIK1L, PER2, PGCKA1, PHACTR4, PHF11, PHF23, PI4K2B, PIK3AP1, PLAAT2, PLAAT4, PLD6, PLEK, PLEKHA4, PLEKHF1, PLEKHF2, PLEKHG7, PLSCR1, PMAIP1, PML, PNPT1, POPDC2, PPA1, PPM1J, PPM1K, PPP2R2A, PRICKLE2, PRKD2, PROCR, PROX1, PRPH, PRR15, PSMB10, PSMB8, PSMB9, PTCH1, PTGDR2, PTPN1, QKI, RAB19, RAB39A, RAB43, RAB8A, RAB8B, RABGAP1L, RAD9A, RASD1, RASGEF1B, RASGRP3, RBAK, RBBP6, RBCK1, RBM11, RBM43, RBM7, RELL1, RET, RFX6, RGS16, RGS20, RIGI, RIMBP3, RIMBP3B, RIMBP3C, RIPK1, RIPK2, RMI2, RND1, RND3, RNF114, RNF122, RNF144B, RNF19B, RNF213, RNF43, RP2, RSAD2, RTP4, S1PR2, SALL2, SAMD9, SAMD9L, SAMHD1, SAXO4, SBNO2, SCLT1, SCRT2, SCYL3, SDS, SDSL, SECTM1, SEMA4B, SEMA6D, SERPINB1, SERPINB9, SERTAD1, SERTM2, SESN3, SHFL, SHISA5, SIDT1, SIM1, SKIDA1, SLC15A3, SLC1A3, SLC25A28, SLC2A12, SLC71A1, SLC9B2, SLFN12, SLFN5, SLITRK2, SLITRK6, SMIM29, SNAI2, SNX15, SOCS1, SOCS2, SOCS3, SOX9, SP100, SP110, SP140L, SPATA13, SPSB1, SRGAP2B, SSTR3, SSTR5, ST3GAL6, STARD5, STARD8, STAT1, STING1, STOML1, STX11, STYK1, SULT1B1, SUOX, SUSD3, SUSD6, TAGAP, TAP1, TAP2, TASL, TCAF2, TCEANC, TCF4, TCIM, TDRD7, TEAD4, TEF, TENT5A, TESK2, TET1, TFAP4, TFEC, THBD, THEMIS2, TICAM1, TIGD1, TLDC2, TLK2, TLR3, TMCC3, TMEM106A, TMEM140, TMEM170B, TMEM229B, TMEM62, TNFSF10, TNFSF13B, TNKS2, TOP1, TRAFD1, TRANK1, TREX1, TRIB2, TRIM14, TRIM15, TRIM21, TRIM25, TRIM26, TRIM34, TRIM38, TRIM5, TRIM56, TRIM69, TSC22D1, TSC22D3, TTC38, TTC39B, UBALD2, UBE2L6, UNC93B1, USP18, USP2, USP42, USP43, USP51, VAMP5, VCPIP1, VSIG10L, WARS1, WHAMM, WNT9A, XAF1, XRN1, YEATS2, ZBP1, ZBTB33, ZBTB42, ZC3HAV1, ZCCHC2, ZFP69B, ZNF107, ZNF182, ZNF233, ZNF253, ZNF254, ZNF267, ZNF280B, ZNF285, ZNF286A, ZNF296, ZNF365, ZNF418, ZNF470, ZNF540, ZNF552, ZNF57, ZNF587, ZNF589, ZNF594, ZNF620, ZNF667, ZNF737, ZNF764, ZNF792, ZNF831, ZNF835, ZNF850, ZNF891, ZNF93, ZNFX1, ZRSR2

Column: 41467_2020_16327_MOESM7_ESM.xlsx-Sheet1-Unnamed_7
Caption: Supplementary Data 4
Genes (1853): AAK1, AASS, ABCA1, ABCC5, ABCC6, ABCD1, ABCG2, ABRAXAS1, ABTB2, ACE2, ACHE, ACKR4, ACO1, ACOT11, ACOT7, ACOXL, ACP2, ACP3, ACSL5, ACSM5, ACSS1, ACTN2, ACTR3B, ADA, ADAM28, ADAMTS5, ADAMTS6, ADAMTSL1, ADAMTSL3, ADAR, ADCY7, ADGRA3, ADGRG7, ADGRV1, ADH1C, ADH6, ADM2, ADORA1, ADORA2B, ADPRH, ADPRS, ADRA2C, ADRB2, ADSS1, AFF1, AGMAT, AGRN, AHCYL1, AIDA, AJAP1, AK5, AKAIN1, AKAP19, AKAP3, AKNA, AKR1B10, AKR1C3, ALDH1B1, ALG14, ALK, ALKBH2, ALPK1, AMBRA1, AMDHD1, AMHR2, AMIGO1, AMOTL2, ANGPT1, ANGPTL1, ANGPTL3, ANGPTL6, ANKFY1, ANKH, ANKIB1, ANKS4B, ANLN, ANO5, AP3B1, AP5B1, APBB1IP, APBB2, APEX1, APOBEC3A, APOBEC3C, APOBEC3D, APOBEC3F, APOBEC3G, APOF, APOL1, APOL2, APOL3, APOL4, APOL6, APPL2, ARAP2, ARB2A, ARG2, ARHGAP17, ARHGAP20, ARHGAP21, ARHGAP24, ARHGAP25, ARHGAP26, ARHGAP27, ARHGAP44, ARHGDIB, ARHGEF35, ARHGEF40, ARHGEF5, ARID5A, ARL14, ARL3, ARL5B, ARL6, ARL6IP6, ARL9, ARLN, ARMCX1, ARPC1A, ARRB1, ARSB, ART4, ASAH2, ASAH2B, ASAP1, ASAP2, ASB1, ASB13, ASB9, ASIC2, ASPHD2, ASPNAT, ASTN2, ATF3, ATF5, ATP10A, ATP10D, ATP23, ATP6V0A1, ATP6V1E2, ATPSCKMT, ATRIP, ATXN1L, ATXN7, ATXN7L1, AVPI1, AXL, AZI2, AZIN2, B3GALNT1, B3GALT1, B3GALT2, B3GALT5, B3GALT6, B3GNT2, B3GNT7, B3GNT9, B4GALNT1, B4GAT1, BAALC, BACH1, BAK1, BANK1, BARD1, BARHL1, BATF2, BATF3, BAZ1A, BAZ2A, BBC3, BBOX1, BBX, BCAT2, BCL2L10, BCL2L13, BCL2L14, BCL7A, BCO1, BDH1, BEGAIN, BEND5, BEND6, BFSP1, BHLHA15, BIK, BIN1, BIRC2, BIRC3, BLM, BLNK, BLOC1S3, BLTP3A, BLZF1, BMF, BMPR1A, BMPR2, BNC2, BPHL, BRCA2, BRI3BP, BRIP1, BST2, BTC, BTK, BTN2A1, BTN2A2, BTN3A1, BTN3A2, BTN3A3, BUB1, BYSL, BZW2, C10orf95, C11orf52, C15orf61, C17orf107, C17orf58, C17orf67, C1GALT1C1, C1GALT1C1L, C1R, C1orf116, C21orf91, C22orf42, C3AR1, C3orf18, C3orf70, C3orf80, C4A, C4B, C4orf33, C5AR1, C6orf62, C9orf40, CA13, CA8, CACNA1B, CACNA1I, CAD, CALCOCO2, CALD1, CALHM6, CAMK1, CAMKMT, CARD11, CARD16, CARD6, CARD8, CARMIL1, CARS2, CASP1, CASP10, CASP4, CASP5, CASP7, CASP8, CAST, CASZ1, CAVIN2, CBLN3, CBLN4, CBR3, CBX4, CC2D2A, CCDC120, CCDC125, CCDC134, CCDC71L, CCDC8, CCL20, CCL22, CCL28, CCL7, CCL8, CCNA1, CCND3, CCNDBP1, CCNJL, CCNYL1, CCR1, CCR10, CCR5, CCRL2, CCSAP, CCSER1, CD163, CD164, CD180, CD274, CD2AP, CD34, CD38, CD40, CD47, CD68, CD69, CDC27, CDC42EP1, CDCA7L, CDCP1, CDHR5, CDK17, CDK18, CDKL5, CDKN2C, CDKN2D, CDON, CEACAM1, CEBPA, CENPN, CENPV, CEP164, CEP41, CEP57L1, CERK, CERS1, CFAP20DC, CFAP90, CFAP92, CFH, CFLAR, CGAS, CH25H, CHAF1B, CHD8, CHMP5, CHODL, CHRM4, CHRNA1, CHRNB1, CHRNB2, CHRNB4, CHST7, CHST9, CIART, CIBAR1, CIITA, CIMAP1B, CIMAP3, CLCF1, CLCN2, CLDN14, CLEC2B, CLEC5A, CLEC7A, CLIP3, CLMP, CLN3, CLN8, CLRN3, CLTRN, CLVS1, CMC1, CMKLR1, CMPK2, CMTM4, CMTR1, CNDP2, CNN2, CNN3, CNP, CNTN1, CNTN2, CNTNAP2, COA7, COL16A1, COQ10A, CORO7, CPEB2, CPEB3, CPED1, CR1L, CREBRF, CREM, CRIM1, CRYBG1, CSDC2, CSF1, CSF2RA, CSF2RB, CSRNP1, CSRNP2, CSTF3, CTAGE15, CTAGE6, CTAGE9, CTNNBL1, CTSO, CTSS, CTSV, CTXN1, CTXND1, CUEDC1, CUL4B, CWF19L1, CX3CL1, CXCL10, CXCL11, CXCL16, CXCL5, CXCL6, CXCL9, CXorf38, CXorf49, CYBC1, CYLD, CYP17A1, CYP1B1, CYP2C8, CYP2C9, CYP2J2, CYP39A1, CYREN, CYS1, CYTH1, CYTIP, DAAM2, DAB2IP, DAPL1, DAPP1, DBF4B, DCBLD1, DCDC2, DCLRE1C, DCTPP1, DDO, DDX60, DDX60L, DECR1, DENND3, DEPDC7, DEPTOR, DERL1, DGAT2, DGKG, DGLUCY, DHX36, DHX58, DIP2C, DIPK1B, DISC1, DLG2, DLG3, DLL1, DMRTA1, DNAH12, DNAH9, DNAJA1, DNAJC13, DNPEP, DOCK10, DOCK4, DOCK9, DOK6, DOK7, DPH5, DPY19L1, DPY19L3, DRAP1, DRC2, DSC3, DSP, DTD2, DTX3L, DUOX2, DUOXA1, DUOXA2, DUSP5, DYNLT1, DYSF, DZIP1L, ECE1, ECPAS, EDA, EDARADD, EFHC2, EFHD1, EFNA4, EFR3A, EFR3B, EHD3, EHD4, EID2B, EIF2AK2, EIF3L, ELF1, ELK4, ELMO2, ELOVL3, ELOVL7, EMB, EMP1, ENDOD1, ENDOG, ENHO, ENKUR, ENTPD5, ENTPD6, ENTREP3, EPCIP, EPDR1, EPHA2, EPHA4, EPHA7, EPHB4, EPS15, EPSTI1, ERAP1, ERAP2, ERC2, ERMN, ERVMER34-1, ETS2, ETV4, ETV6, ETV7, EVI2B, EXOC3L1, EXOSC5, EXOSC9, EXT1, EZH2, FADS1, FAM107A, FAM111A, FAM117B, FAM124A, FAM135A, FAM149A, FAM171A1, FAM171A2, FAM185A, FAM20A, FAM216A, FAM227A, FAM53B, FAM76A, FAM76B, FAM81B, FANCA, FAS, FAT1, FAT3, FAXC, FBLN5, FBXO10, FBXO6, FBXO7, FCGR1A, FCMR, FECH, FEZ1, FFAR2, FGD5, FGD6, FGF10, FGF9, FGFBP3, FGFR2, FHL2, FIBIN, FILIP1L, FITM2, FKBP1B, FLG, FLRT2, FLYWCH2, FMN2, FMO2, FMR1, FNDC10, FNDC3A, FNDC5, FNDC9, FOXC1, FOXE1, FOXO6, FPR3, FRAT2, FRMD3, FRMD4B, FRRS1, FRRS1L, FUT4, FXN, FYTTD1, FZD1, FZD5, GAB3, GABRE, GABRG2, GAD1, GADD45B, GAL3ST4, GALM, GAMT, GAN, GANC, GAREM1, GAS1, GAS7, GASK1B, GATA4, GBA3, GBP1, GBP2, GBP3, GBP4, GBP5, GCA, GCNT1, GCNT2, GET1, GFPT2, GIMAP2, GIMAP4, GIMAP5, GIMAP6, GJA3, GJA4, GJB1, GLDC, GLI3, GLIPR2, GLRA3, GLRX, GLT8D2, GLYATL2, GMPR, GNB4, GNG5, GOLGA8N, GOLGA8O, GOLGA8Q, GOLGA8R, GOLGA8S, GPATCH11, GPBP1, GPC4, GPD1, GPD2, GPLD1, GPR142, GPR143, GPR180, GPR183, GPR27, GPR3, GPR34, GPR37, GPR68, GPR87, GPT2, GRAMD1C, GRB14, GRHL1, GRID1, GRIN2A, GRINA, GRIPAP1, GRK4, GRM8, GSDMB, GSDMD, GSTA2, GSTA4, GSTO1, GTF2B, GTPBP1, GTPBP2, GZMB, H2BC18, H2BC21, H2BC4, H2BC5, H3-3B, H4C8, HAGHL, HAND2, HAPLN3, HAVCR2, HCN1, HCN4, HDX, HEG1, HELB, HELZ2, HENMT1, HEPACAM2, HERC5, HERC6, HES4, HES6, HESX1, HEXD, HEY2, HHIP, HIGD2A, HIPK2, HIRA, HIVEP1, HIVEP2, HK2, HKDC1, HLA-B, HLA-C, HLA-E, HLA-F, HMBS, HMGB3, HMGCS2, HNF4G, HNRNPA1L2, HPSE, HRK, HSD17B1, HSD17B2, HSH2D, HYCC1, ICAM2, ID4, IDI2, IDO1, IER2, IFI16, IFI27, IFI30, IFI35, IFI44, IFI44L, IFI6, IFIH1, IFIT1, IFIT2, IFIT3, IFIT5, IFITM1, IFITM2, IFITM3, IFNLR1, IGF2, IGF2BP2, IGFBP1, IGSF8, IGSF9, IKZF2, IL15, IL15RA, IL16, IL17D, IL17RC, IL18, IL18BP, IL18R1, IL1B, IL1R2, IL1RN, IL22RA1, IL23A, IL27RA, IL34, IL4I1, IL7, IMPA1, IMPDH2, IMPG2, INKA2, INO80, INPP1, INPP4B, INSC, INTS12, INTS6L, IPCEF1, IRAK2, IRAK3, IRF1, IRF2, IRF6, IRF7, IRF9, IRS1, ISG15, ISG20, ITGA3, ITGAE, ITGAM, ITM2A, ITPRIP, JADE2, JAG1, JAK2, JAKMIP1, JAML, JDP2, KARS1, KAT2B, KBTBD2, KCNA1, KCNAB2, KCNB1, KCND1, KCNE3, KCNF1, KCNH3, KCNH8, KCNJ13, KCNK10, KCNK16, KCNK17, KCNS1, KCNS3, KCNT2, KCTD1, KCTD14, KDELR3, KDM6A, KHK, KIAA0040, KIAA0408, KIAA0513, KIAA1217, KIAA1614, KIF11, KIF18A, KIF19, KIF26A, KIF6, KITLG, KLF4, KLF6, KLHDC7B, KLHDC8B, KLHDC9, KLHL1, KLHL24, KLHL34, KLK10, KLLN, KPNA5, KPNB1, KRT10, KRT39, KRT40, KRT6B, KRT6C, KRT80, KRTAP2-3, KSR2, KYAT3, L2HGDH, L3HYPDH, LAG3, LAMA1, LAMP3, LAP3, LARGE1, LATS2, LCP2, LDHB, LDLR, LFNG, LGALS2, LGALS3BP, LGALS8, LGALS9, LGMN, LGR6, LHX4, LIFR, LILRA5, LILRB1, LILRB4, LIMD1, LIN7B, LIPA, LMCD1, LMNTD1, LMO2, LMO7, LMX1B, LNPEP, LOC124900286, LONRF2, LONRF3, LOXL1, LPAR6, LPIN1, LPL, LRAT, LRATD1, LRATD2, LRCH2, LRCH4, LRFN4, LRRC10B, LRRC17, LRRC2, LRRC20, LRRC25, LRRC73, LRRD1, LRRK2, LRRN1, LRSAM1, LSMEM2, LY6E, LYN, LYPD3, LYPD5, LYSMD2, LZTS2, MAB21L4, MAF, MAFK, MAGEE2, MAGEH1, MAK, MALT1, MAML2, MAP1A, MAP2, MAP2K6, MAP3K14, MAP3K8, MAP6D1, MAPKAPK3, MARCHF1, MARCHF3, MARCKSL1, MASTL, MAT2B, MAX, MBD5, MBOAT4, MCL1, MCOLN1, MCOLN2, MCUB, MDGA1, MED25, MEF2C, MEI4, MELK, MEMO1, MESP1, METRNL, METTL21A, METTL4, MEX3A, MEX3B, MFAP3L, MFSD12, MGAT4C, MICAL1, MICAL2, MICB, MID1, MIER1, MIPOL1, MISO1, MKX, MLKL, MLLT11, MMAA, MMP13, MN1, MNDA, MOB3C, MOCOS, MORN4, MOV10, MPP7, MPV17L, MR1, MRAP2, MRLN, MRPL15, MRPL17, MRPS17, MS4A4A, MSR1, MST1R, MT1E, MT1M, MT2A, MTARC1, MTMR11, MTURN, MTUS1, MUC13, MUC15, MUC21, MUC3A, MVB12A, MVB12B, MVP, MX1, MX2, MXD1, MXD4, MYBL1, MYCBP2, MYCL, MYD88, MYLK4, MYO1F, MYPN, MYRIP, MYT1L, N4BP1, NABP2, NADK, NALCN, NALF2, NAMPT, NANOS1, NAPA, NASP, NAT8, NBEAL1, NBN, NCCRP1, NCEH1, NCF1, NCKAP5, NCOA2, NCOA7, NDUFA7, NDUFA9, NDUFAF8, NEB, NECAP1, NECTIN2, NEDD1, NEK3, NEK7, NEK8, NETO2, NEURL1B, NEURL3, NFASC, NFATC3, NFE2L3, NFIX, NHERF2, NHLH2, NHSL2, NKD1, NKX3-1, NLGN2, NLN, NLRC5, NMI, NMT2, NOCT, NOD1, NOD2, NOS2, NOS3, NOSTRIN, NOTCH1, NPAS3, NPIPB4, NPIPB5, NPPC, NPR3, NR1D1, NR3C1, NR4A3, NRBP1, NRDC, NRG2, NRIP1, NRIP3, NRSN1, NRTN, NSUN6, NT5C3A, NT5DC2, NT5E, NT5M, NTRK2, NUAK1, NUAK2, NUB1, NUDCD1, NUDT16L1, NUP160, NUPR1, NXT2, NYAP2, OAF, OAS1, OAS2, OAS3, OASL, ODAD3, ODAM, ODC1, OGFR, OGFRL1, OLFML3, OLR1, ONECUT1, ONECUT2, OPTN, OR2A7, OTUB2, OTUD3, OTUD4, OVOL1, OVOL2, OXCT2, OXGR1, OXTR, P2RY1, P2RY2, P2RY6, PABIR3, PACSIN3, PAIP2B, PAK5, PALMD, PANK1, PANK2, PANX1, PAQR7, PAQR8, PARD6G, PARP10, PARP11, PARP12, PARP14, PARP3, PARP4, PARP8, PARP9, PATL1, PATL2, PAX5, PCARE, PCDH17, PCDHA10, PCDHA11, PCDHA3, PCDHA6, PCDHA8, PCDHAC2, PCDHB3, PCGF5, PCK1, PCSK9, PDCD1LG2, PDE1A, PDE4DIP, PDE5A, PDE8B, PDGFC, PDGFRL, PDK2, PDLIM3, PDSS1, PDXK, PDXP, PDZD2, PEG3, PELI3, PEX5L, PGAP1, PGBD4, PHACTR4, PHEX, PHF11, PI4K2B, PIERCE1, PIERCE2, PIK3AP1, PIK3CA, PIK3IP1, PIK3R3, PIPOX, PITPNB, PITPNM2, PLA1A, PLA2G12A, PLAAT1, PLAAT2, PLAAT3, PLAAT4, PLAC8, PLAGL1, PLAUR, PLCH1, PLCL1, PLCXD1, PLEK, PLEK2, PLEKHA4, PLEKHA7, PLEKHF1, PLEKHG7, PLEKHH2, PLEKHN1, PLLP, PLPPR1, PLPPR5, PLSCR1, PLSCR4, PLXNA2, PMAIP1, PMEPA1, PML, PNMA3, PNMA6A, PNMA8A, PNPT1, PODXL, POLA2, POLB, POLR1E, POLR2A, POP5, POU2AF2, PPA1, PPARG, PPFIA2, PPM1J, PPM1K, PPP1R14B, PPP1R14C, PPP1R14D, PPP1R15A, PPP1R16B, PPP2R2A, PPP2R2B, PPP2R2C, PRADC1, PRDM11, PRG4, PRKCB, PRKCE, PRKCQ, PRKD2, PRLR, PRMT2IP, PRMT7, PROCR, PROX1, PRPH, PRPH2, PRR11, PRR15, PRR29, PRRG1, PSD3, PSMA2, PSMA3, PSMA4, PSMA6, PSMB10, PSMB8, PSMB9, PSME1, PSME2, PSMF1, PSPH, PTCHD4, PTF1A, PTGER2, PTGFR, PTK2B, PTN, PTPDC1, PTPRA, PTPRR, PWWP3A, PWWP3B, PXK, PYCR1, QKI, RAB19, RAB26, RAB27B, RAB2B, RAB33A, RAB34, RAB37, RAB39A, RAB3A, RAB42, RAB43, RAB8A, RAB8B, RABEPK, RABGAP1L, RACGAP1, RAD51AP1, RAD54L2, RAD9A, RANGAP1, RAPGEF2, RAPGEF3, RAPGEF4, RARB, RASAL1, RASGEF1A, RASGEF1B, RASGRP3, RASIP1, RBBP6, RBBP8, RBCK1, RBFOX3, RBM11, RBM38, RBM43, RBM7, RBMS2, RBMS3, RBMXL1, RCN2, RCOR2, RDH12, REEP1, RELA, RELL1, RELN, RERG, RET, RFLNB, RFPL4AL1, RFX5, RGL1, RGS1, RGS20, RGS3, RGS4, RHBDD1, RHBDF2, RHPN1, RIC1, RICTOR, RIF1, RIGI, RILP, RIMKLB, RIMS3, RIPK1, RIPK2, RIPK3, RIPOR2, RIPPLY2, RMC1, RMI2, RNASEL, RND3, RNF114, RNF122, RNF138, RNF149, RNF19B, RNF208, RNF213, RNF24, RNF31, RNF43, ROCK2, RORB, RP2, RPGRIP1L, RPL17-C18orf32, RPL36A-HNRNPH2, RPS10-NUDT3, RPS6KA5, RPS6KC1, RRAGC, RRBP1, RSAD2, RTP4, RUBCN, RUBCNL, RUFY4, RUNDC3B, RUSC1, RXYLT1, S1PR3, SAA1, SAA2, SAA2-SAA4, SAC3D1, SACK1B, SALL1, SAMD1, SAMD13, SAMD14, SAMD9, SAMD9L, SAMHD1, SAP130, SAPCD2, SASH3, SAT1, SAT2, SATB2, SBNO2, SBSPON, SCAI, SCARB2, SCIMP, SCIN, SCLT1, SCML1, SCML4, SDS, SDSL, SEC14L2, SEC16B, SECTM1, SELL, SEMA3C, SEMA4B, SEMA4D, SEMA6B, SEMA6C, SEMA7A, SEPTIN3, SEPTIN4, SERF1A, SERF1B, SERINC4, SERINC5, SERPINA4, SERPINB1, SERPINB9, SERPINE1, SERPING1, SERTAD1, SERTAD4, SERTM2, SETD1B, SETD7, SETMAR, SETX, SFMBT2, SFXN5, SGF29, SH2B3, SH3BGRL2, SH3BP5, SH3KBP1, SH3RF2, SHANK2, SHC1, SHFL, SHISA5, SHISA7, SHISAL2B, SIDT1, SIGLEC1, SIGLEC10, SIPA1L1, SIRT4, SIX5, SKIC3, SKIDA1, SLAMF7, SLC11A1, SLC12A2, SLC12A7, SLC15A3, SLC16A10, SLC16A4, SLC16A6, SLC16A9, SLC17A6, SLC18B1, SLC19A3, SLC1A2, SLC1A3, SLC22A23, SLC22A3, SLC22A4, SLC23A1, SLC23A2, SLC25A10, SLC25A19, SLC25A22, SLC25A28, SLC26A2, SLC26A4, SLC26A6, SLC27A3, SLC27A6, SLC28A3, SLC29A3, SLC2A12, SLC30A2, SLC30A4, SLC35D3, SLC35F4, SLC37A1, SLC37A2, SLC37A4, SLC38A4, SLC38A5, SLC40A1, SLC44A1, SLC45A1, SLC46A3, SLC6A6, SLC6A9, SLC71A1, SLC8A1, SLC8A2, SLC9A9, SLCO2A1, SLCO4A1, SLCO5A1, SLFN11, SLFN12, SLFN5, SLITRK1, SLITRK2, SLITRK6, SMAD6, SMARCA5, SMCHD1, SMCO4, SMG1, SMG7, SMIM10, SMIM11, SMIM14, SMIM18, SMIM29, SMIM32, SMIM5, SMKR1, SMO, SMPD3, SMTN, SNAP91, SNCB, SNTG1, SNX2, SNX27, SNX30, SNX6, SNX7, SNX9, SOCS1, SOX9, SP100, SP110, SP140, SP140L, SPARCL1, SPATA13, SPATC1L, SPATS2L, SPHK1, SPN, SPRN, SPSB1, SPSB4, SPTLC2, SPTLC3, SPTSSB, SQOR, SRGAP2C, SSBP3, SSTR2, ST14, ST3GAL6, ST6GALNAC4, STAG3, STAP2, STARD4, STARD5, STAT1, STAT2, STAT3, STAU1, STC2, STEAP1, STING1, STK24, STK3, STK32C, STK40, STMN1, STOML1, STON2, STOX2, STRADA, STRIP2, STS, STX11, STX17, STX18, STYK1, SUCNR1, SULT2B1, SUOX, SUSD3, SYNE2, SYNPO2, SYNPR, SYPL2, SYT12, SYT16, SYTL3, TAFA4, TAFA5, TAGAP, TAP1, TAP2, TAPBP, TAPBPL, TASL, TBC1D1, TBC1D9, TBK1, TCEAL2, TCEAL5, TCERG1L, TCF4, TCF7, TCF7L2, TCIM, TDRD7, TENM4, TENT4A, TENT4B, TENT5A, TEP1, TESK2, TET1, TET2, TEX30, TEX9, TFB2M, TFEC, TGFB2, TGFBR1, TGIF2, TGM1, TGM2, THEMIS2, THTPA, TIA1, TICAM1, TIMELESS, TIMM21, TIMM8A, TINCR, TINF2, TIPE1, TJP1, TLDC2, TLE4, TLK2, TLL2, TLN2, TLR3, TLR6, TLR7, TMED7-TICAM2, TMEM106A, TMEM109, TMEM117, TMEM140, TMEM171, TMEM201, TMEM218, TMEM219, TMEM229B, TMEM255A, TMEM266, TMEM268, TMEM50A, TMEM62, TMEM72, TMEM92, TMPRSS11E, TMPRSS2, TMT1B, TMTC1, TMX1, TNFRSF10D, TNFRSF11A, TNFRSF14, TNFSF10, TNFSF13, TNFSF13B, TNFSF15, TNFSF18, TNK2, TNS1, TOMM5, TOR1B, TP53I3, TPPP3, TPST2, TRADD, TRAF1, TRAFD1, TRAM1L1, TRANK1, TREX1, TRHDE, TRIAP1, TRIL, TRIM14, TRIM15, TRIM21, TRIM22, TRIM25, TRIM26, TRIM29, TRIM31, TRIM34, TRIM36, TRIM38, TRIM44, TRIM45, TRIM47, TRIM5, TRIM54, TRIM56, TRIM6, TRIM69, TRIM7, TRIM73, TRIP12, TRMT61B, TRPA1, TRPM6, TRPV2, TSHZ2, TTC21A, TTC3, TTC38, TTC39B, TTF2, TTLL1, TTLL4, TUBA1A, TUBB3, TUBB4A, TYMP, UBA6, UBA7, UBALD2, UBE2E3, UBE2L6, UBE2T, UBE3D, UBE4B, UBFD1, UBL3, UBR2, UBXN2A, UBXN8, UGT2B15, UHMK1, UNC13D, UNC5C, UNC93B1, UPF2, UQCC5, UQCC6, USF1, USP13, USP15, USP18, USP25, USP28, USP33, USP42, USP43, UST, UTRN, UVRAG, VAMP5, VASH2, VAT1L, VAV1, VCL, VCPIP1, VEZF1, VGF, VPS13B, VPS37D, VSIG10L, VWA3B, WARS1, WASHC4, WDFY1, WDFY2, WDR12, WHAMM, WHRN, WNK4, WNT3, WSCD1, XAF1, XIAP, XKR4, XKR9, XPNPEP1, XRN1, YEATS2, YES1, YPEL1, YPEL3, ZBP1, ZBTB33, ZBTB42, ZBTB43, ZBTB7C, ZC3H7B, ZC3HAV1, ZCCHC2, ZFP69B, ZFTA, ZFYVE26, ZMAT4, ZMYND15, ZNF107, ZNF208, ZNF219, ZNF224, ZNF267, ZNF286A, ZNF296, ZNF438, ZNF467, ZNF491, ZNF592, ZNF600, ZNF618, ZNF620, ZNF687, ZNF771, ZNF775, ZNF778, ZNF850, ZNF883, ZNF892, ZNFX1, ZNRF2
